Paper: PMC6663607
Gene lists read by software from the paper's tables and supplementary files (Rummagene). Names were converted to human gene symbols, whatever the organism studied; row order is not kept.

Column: v1.xml-Table_1-Gene
Genes (29): CACNA1S CYP3A5 ASL TPMT HLA-A CYP2B6 CPS1 CFTR OTC NAGS ASS1 UGT1A1 NUDT15 SLCO1B1 SCN1A POLG ABL2 DPYD CYP2C19 RYR1 HLA-B GBA1 IFNL3 HPRT1 CYP4F2 CYP2C9 CYP2D6 G6PD ABCB1
